Source: Rummagene, which extracts columns of genes from supplementary tables. Genes are given as human symbols even where the study used another organism, and not in the table's order.

Genes (23): AHCTF1, CCT5, CHURC1, DGLUCY, DIDO1, ETNK2, FAT1, FN1, FYN, HSP90B1, ITGB2, LAIR1, LDLRAD4, MED17, MRC2, MRPS15, NDRG2, PRUNE2, RPS24, THOC5, USP6NL, ZDHHC16, ZEB2
Column: 41467_2019_9198_MOESM8_ESM.xlsx-Sheet1-Unnamed_1
Caption: Aberrantly elevated chemokine expression has also been reported in Tet2+/− and Tet2−/− mouse macrophages4,**5**  Supplementary Data 5

Genes (39): ARNT, BCL11A, BCLAF1, CEBPA, CEBPB, CEBPD, CHD2, ELF1, ELK3, ELK4, EOMES, EP300, ETS1, ETV6, FOS, HCFC1, IRF4, IRF7, IRF8, JUNB, KDM5A, MAX, MYBL1, NFKB1, PML, RUNX3, RXRA, SETDB1, SMARCC2, SPIB, STAT1, STAT2, TAF7, TBX21, TF, TFEB, USF2, ZBED1, ZBTB33
Column: 41467_2019_9198_MOESM7_ESM.xlsx-Sheet1-Supplementary_Data_4_Transcription_factors_TFs_and_their_co-expressed_target_genes_in_significantly_dysregulated_regulons
Caption: similar fractions in both groups although individual variation was observed (Fig. 5a, Supplementary Fig. 1**4**)  Supplementary Data 4

Genes (459): A2ML1, A4GALT, AACS, ABCC5, ABCG2, ABHD17A, ABLIM1, ABR, ACTG1, ADAM8, ADAMTS2, ADAP1, ADCY7, ADCY9, ADGRA1, ADGRB2, ADORA2A, AGO2, AGPAT4, AHRR, AK5, AKR1D1, ALDH5A1, AMZ1, ANKRD13D, ANKRD33B, ANKS3, ANO9, AOC1, ARHGAP39, ARHGEF10, ARHGEF19, ARHGEF38, ARHGEF7, ARID3A, ARMH1, ASB13, ATAD3A, ATP11A, ATP13A3, ATP2B4, ATP6V0A4, AXDND1, B3GNT3, BAIAP2, BAIAP2L1, BCAT1, BCL2, BCL2L14, BEND7, BIN2, BIN3, BLK, BRD3, BRDT, BRI3, C1orf174, C2CD2L, C2CD4B, C8orf82, CACTIN, CAMKMT, CARD11, CARS2, CASP10, CASP7, CASP8, CAST, CBFA2T3, CBS, CCDC116, CCDC149, CCDC42, CCDC92, CDC25B, CDC42BPB, CDC42EP1, CEND1, CENPB, CERK, CFAP46, CFAP74, CHFR, CIRBP, CLEC9A, COL20A1, COL23A1, COL4A2, COL5A1, CORO1B, COX19, CPNE2, CPVL, CRACR2B, CREB3L2, CRIP2, CRYAA, CSNK1D, CTBP1, CTBP2, CTDP1, CTNNB1, CTTN, CYP2U1, DAB2IP, DAPK2, DAZAP1, DCAF4L1, DDB1, DEAF1, DIP2C, DLG5, DOCK10, DOK1, DPYS, DROSHA, DTX2, DUSP14, DUSP22, EEF1D, EFEMP2, EFNB2, EIF4E3, ELFN1, ELFN2, ELMOD3, EMC8, EML6, EMP2, EPS8L2, ERICH1, ESR1, ETS2, EVI5L, EVPL, EXD3, EXOC2, FABP5, FAM174C, FAM20C, FAM234A, FAM89A, FBRSL1, FBXL18, FBXO31, FCRL5, FHIT, FITM1, FLT1, FNBP1, FOXK1, FOXK2, FSTL3, FTCD, GABRD, GALNT12, GALNT2, GATD3, GCNT2, GDA, GDF7, GET4, GLI2, GNA12, GNAI1, GNG7, GPR17, GPR65, GPRC5C, GRB2, GRK2, GSE1, GTSF1, HAL, HDAC4, HELZ2, HMHB1, HNRNPM, HOXB3, HOXB6, HSF2BP, ICAM5, ICE2, IFI30, IFITM3, IGF1R, INPP5A, INPP5B, INPP5D, IQCE, IQSEC1, IRF8, ISG15, ITGB1BP1, ITPK1, ITPR1, IZUMO4, JARID2, JSRP1, KCNH4, KCNQ1, KCNQ2, KIAA0319L, KIAA0513, KIF13B, KIF1B, KIF21B, KIF7, KLF6, KLHDC4, KMT5A, LAG3, LAMA1, LBR, LDHC, LFNG, LIMS2, LINGO3, LMAN1L, LMTK2, LOXL3, LPAR1, LPCAT1, LRG1, LRIG1, LRMDA, LRPAP1, LRRC24, LRRN4CL, LYL1, MAD1L1, MAN2A2, MARK3, MAST3, MBP, MEAK7, MED24, MED31, MEF2A, MEGF6, MELTF, METTL24, MGRN1, MICAL2, MIGA1, MOB3A, MOV10L1, MPG, MPP7, MRGPRX1, MRM3, MSI2, MTA1, MTG1, MTHFD1L, MUC2, MUC20, MVB12B, MXD3, MYADM, MYH15, MYH9, MYO1C, MYT1L, NADK, NADSYN1, NCLN, NCOR2, NDEL1, NDRG1, NDUFA10, NEB, NEU4, NFATC1, NFIA, NFIX, NSMCE1, NTN1, NUDT16L1, NUP58, OARD1, OAZ1, ODC1, P4HB, PACRG, PAOX, PASK, PATZ1, PAX8, PCBP1, PCCA, PCGF3, PCM1, PDE3B, PDGFA, PER3, PFKFB3, PHC2, PIK3R2, PIP5K1C, PITPNM3, PKN3, PLEKHA7, PLPPR3, PMP22, PNLDC1, PNPLA2, POLE, PPFIA1, PPP1R3B, PPP2R1B, PPP2R2C, PPP2R5B, PRDM16, PRDM2, PRDM7, PRKAG2, PRKCA, PRP4K, PRPF8, PRR5L, PSMA1, PSMB7, PSME1, PTBP1, PTPRCAP, PTPRN2, PTTG1IP, PTX4, PXDC1, PXDN, QSOX2, QTGAL, RAB24, RAB40B, RAB40C, RAD51B, RAD52, RADIL, RAMP3, RAP1A, RAP1GAP2, RASA3, RBM38, RCC2, RETSAT, RGS12, RGS3, RHBDF1, RIN3, RNASE11, RNF149, RNH1, RNPEPL1, RPH3AL, RPRD1B, RPS6KA2, RPS6KA4, RPTOR, RRM2, RRP1B, RUNX2, RXRA, SACK1A, SARDH, SCAP, SCARA5, SEC14L1, SEC16A, SEMA3C, SEMA6B, SEPTIN9, SERINC5, SETD1A, SFSWAP, SH3BP4, SH3BP5, SHANK2, SHC2, SIGIRR, SKI, SLC12A7, SLC16A3, SLC23A2, SLC35E1, SLC37A3, SLC45A4, SLC68A1, SLC6A12, SLC9A1, SLC9D1, SLCO4A1, SLCO5A1, SMAD3, SMARCA2, SMPD3, SMYD4, SORBS2, SPATA13, SPATS2L, SPEF1, SPON2, SPRED2, SPSB1, SSUH2, STK17B, STK32C, STK38L, STMP1, SUN1, SUPT3H, TANC1, TBC1D16, TBC1D22A, TBC1D23, TBCD, TECR, TELO2, TESC, THADA, TKFC, TMEM131, TMEM178B, TMEM52B, TMPRSS9, TNNT3, TOP1MT, TOX, TPD52L2, TPM4, TPRA1, TRAF2, TRAF3, TRAPPC9, TRIM36, TRMT1, TRMT44, TRPM2, TSNARE1, TTI1, TTLL11, TTN, UBE2E3, USP6NL, VGLL4, VPREB1, VWA1, WDR70, WNK2, WRAP73, WWC2, YDJC, ZCCHC14, ZDHHC14, ZFAND2B, ZNF385D, ZNF516, ZNF775, ZNF786
Column: 41467_2019_9198_MOESM4_ESM.xlsx-TET2delA_vs_wt-Unnamed_9
Caption: rank sum test, p-value 0.003 and decreased hypomethylation (two-sided Wilcoxon rank sum test, p-value 0.0**1**)  Supplementary Data 1

Genes (50): ABCA1, ACOT7, ACP1, AP4E1, ATE1, BMAL2, CALCOCO2, CCDC102B, CCT5, CHURC1, CYB5R2, CYP4V2, DCSTAMP, DGLUCY, DIRAS1, DONSON, DTX4, EXOSC9, FASN, GSDME, H4C8, HECTD4, HTRA1, IL7R, LAIR1, LDAF1, LSP1, LURAP1, LYST, MAP7D3, MRC2, NUDT2, PALM2AKAP2, PEBP4, PLBD1, PPM1K, PRUNE2, RGS12, RSU1, SDS, SLC25A25, SLC47A1, SRSF7, TBC1D14, TNFRSF21, ULK4, WARS1, XRCC6, ZNF383, ZNF684
Column: 41467_2019_9198_MOESM9_ESM.xlsx-Sheet1-Unnamed_1
Caption: plasma levels of the key human chemokine IL-8 compared to 12 healthy volunteers (Fig. **6**)  Supplementary Data 6

Genes (252): ABHD10, ACADM, ACAP1, ACAT2, ACTL10, ACTR3C, ADAP1, ADARB2, ADGRD1, AHNAK, AKAP7, AKNA, ALLC, AMPH, ANKMY1, ANKRD11, APBB2, ARAP1, ARFGAP1, ARHGEF10, ARHGEF19, ASB1, ATG4C, ATG7, ATP9B, BANP, BOLL, BRD3, C20orf96, CACNA2D4, CCR10, CDA, CGB1, CHCT1, CIMIP2C, CIZ1, CLCN6, CMYA5, CNTNAP1, COX19, CPA4, CREB5, CYP4V2, DBNL, DIXDC1, DLG1, DLGAP2, DOCK9, DPYSL2, DUSP28, EEF2, EEIG1, EHMT1, ENTPD1, EPCAM, EPHA8, ERCC1, ERG, ERICH1, ERVK3-1, ESPNL, FAM228A, FAM53A, FAT3, FES, FEZ2, FIGN, FN3K, FOSB, GALR3, GATA4, GDF7, GGN, GLB1L, GLT1D1, GNAS, GNG7, GPR135, GPR25, GPR45, GRM2, GSE1, H3C6, HIVEP3, HMCN2, HSPA12B, IGF1R, IGSF10, IL15RA, IL18RAP, ITPK1, JPH3, KCNQ1, KCNQ2, KCTD11, KIAA0040, KLHDC7A, KLHL35, L3HYPDH, LHX6, LINGO3, LMF1, LOXL1, LOXL2, LRRC14, LRRC24, LRRC61, MAEA, MARK3, MCF2L, MEIOC, MKI67, MLLT3, MMEL1, MOBP, MPRIP, MRI1, MRPL15, MTHFD1L, MTNR1B, MTUS1, MUC4, MUC8, MYF6, MYOF, NECAB3, NFATC1, NHSL1, NKAIN4, NMS, NPY1R, NR1H2, NR4A2, NRXN1, NTSR1, NUTM2F, NXN, OBSCN, OLFML2A, OPRD1, OR2L13, OTOF, PANK4, PAX8, PCDHGA1, PCDHGA10, PCDHGA11, PCDHGA12, PCDHGA2, PCDHGA3, PCDHGA4, PCDHGA5, PCDHGA6, PCDHGA7, PCDHGA8, PCDHGA9, PCDHGB1, PCDHGB2, PCDHGB3, PCDHGB4, PCDHGB6, PCDHGB7, PDZRN4, PEG3, PFKFB3, PGAM2, PHF21A, PIEZO1, PIEZO2, PIGQ, PIWIL1, PLD6, PM20D1, POU6F2, PRDM8, PRSS3, PSMD5, PTPRA, PTPRN2, PXDC1, RAD51B, RAP1GAP2, RASA3, RCVRN, RFPL2, RHOJ, RIN3, RIPOR2, RNF111, RPH3AL, RPS6KA2, RPTOR, RTEL1, RUNX3, S100A1, S100A13, S100A14, S100A16, SARDH, SEMA4D, SEMA5A, SHISA6, SIGLEC15, SLC12A7, SLITRK5, SLX9, SMAD3, SOD2, SORCS2, SORD, SPATC1L, SPRED3, SSUH2, STARD10, STK16, SUMO3, SVIL, TBCA, TBCD, TIMP2, TMEM132D, TMEM175, TMEM184A, TMEM255B, TMEM95, TNFRSF6B, TNIP3, TOLLIP, TRIM59, TRPM3, TSKS, TTLL11, TYW2, UCK2, USP32, VPS16, VPS26C, WHRN, WNT11, ZBTB38, ZBTB46, ZFYVE21, ZFYVE28, ZIM2, ZNF124, ZNF322, ZNF568, ZNF696, ZNF714, ZNF805, ZNF850, ZPBP
Column: 41467_2019_9198_MOESM5_ESM.xlsx-NLPHL_vs_healthy_mut_carriers-Unnamed_9
Caption: TET**2**  Supplementary Data 2

Paper: PMC6424975
